Paper: PMC12066544
Gene lists read by software from the paper's tables and supplementary files (Rummagene). Names were converted to human gene symbols, whatever the organism studied; row order is not kept.

Column: fphar-16-1588525.nxml--Gene
Genes (5): CCL2, GAPDH, IL10, IL17A, IL6
